Paper: PMC9707336 (part 3 of 4)
Source: Rummagene, which extracts columns of genes from supplementary tables. Genes are given as human symbols even where the study used another organism, and not in the table's order.

Column: Table_3.xlsx-Test_vs_Control_all-Methylation; Table_3.xlsx-Test_vs_Control_all-Expression
Caption: and that of 1890 hypomethylated mRNAs was downregulated ( Figures 2A, C, E ; **Table S3**)  Click here for additional data file
Genes (2051): AADAT, ABCB7, ABCC6, ABCC8, ABCG2, ABCG4, ABHD2, ACAD10, ACAN, ACE, ACIN1, ACO1, ACOT2, ACOT7, ACOT9, ACSL1, ACSL4, ACSL6, ACTG2, ACTR3B, ACVRL1, ACY1, ACY3, ADAM28, ADAMTS9, ADAMTSL2, ADAP1, ADCK1, ADCY5, ADCY6, ADGRB1, ADGRE3, ADGRG1, ADGRG5, ADM2, ADRA1D, AGAP3, AGBL1, AGBL2, AGFG2, AHCYL1, AHNAK, AK2, AK3, AK4, AK8, AKAP6, AKIRIN1, AKT1S1, AKT2, ALAD, ALAS1, ALDH18A1, ALDH1A2, ALDH3A2, ALDH3B2, ALDH5A1, ALDOB, ALK, ALKBH7, ALOX15B, ALOXE3, ALPG, AMN1, AMT, AMZ2, ANAPC15, ANKRD17, ANKRD28, ANKRD35, ANKS1B, ANKS3, ANO3, ANO7, ANOS1, ANP32E, ANTKMT, ANXA9, AOC1, AOC3, AP1B1, AP2A2, APBB2, APC, APELA, APH1A, APLP1, APLP2, APOA1, APOC1, APOL1, APOL4, AQP1, ARFIP2, ARHGAP12, ARHGAP25, ARHGAP27, ARHGAP39, ARHGAP4, ARHGAP9, ARHGEF10L, ARHGEF2, ARHGEF25, ARHGEF7, ARID1A, ARID1B, ARID3A, ARID3B, ARMC10, ARMC5, ARMC8, ARMCX3, ARNT, ARSA, ASAH1, ASB10, ASB6, ASIC1, ASIC2, ASIC3, ASNS, ASTE1, ASTN2, ATAT1, ATF3, ATF5, ATG12, ATG13, ATG5, ATL1, ATOX1, ATP11C, ATP1B4, ATP2A3, ATP2B1, ATP2B4, ATP5F1D, ATP5MC2, ATP5MJ, ATP5PF, ATP6V0A1, ATP6V0E1, ATRIP, ATXN2L, AURKAIP1, AVPR2, AZGP1, B3GNT3, B3GNT7, B4GALT4, BABAM2, BACE1, BACE2, BAG6, BAIAP3, BAMBI, BANF2, BANP, BAX, BAZ1A, BBIP1, BBS1, BBS5, BCAM, BCAS3, BCL11A, BCL2L1, BCL2L11, BCL2L12, BCL6, BCORL1, BDKRB1, BEX2, BIN1, BIRC5, BMF, BPIFB2, BRAF, BRD8, BRF1, BRINP3, BRIP1, BUB3, C12orf43, C12orf57, C16orf95, C18orf32, C19orf12, C19orf67, C1QL1, C1QTNF1, C1orf167, C1orf226, C1orf35, C1orf54, C2, C20orf141, C20orf96, C2CD5, C2orf68, C4BPB, C5AR1, C5orf58, C6orf15, C6orf52, C9orf43, CA1, CA12, CAAP1, CABIN1, CABP1, CACNA1C, CACNA1D, CACNA1G, CACNA2D2, CACNA2D3, CACNB1, CACNB4, CACNG4, CACNG7, CADM1, CALCA, CALCOCO2, CALCRL, CALM2, CALML4, CAMK1G, CAMK2B, CAMKV, CAMTA2, CAND2, CANT1, CANX, CAPNS1, CARD18, CARHSP1, CARMIL1, CASKIN2, CASP1, CASP10, CASP8, CAST, CAV1, CBR1, CBX2, CBX3, CBX7, CCDC107, CCDC12, CCDC148, CCDC159, CCDC180, CCDC184, CCDC77, CCDC82, CCDC85A, CCDC9, CCDC92, CCER2, CCK, CCL18, CCNA1, CCNB1IP1, CCND3, CCNL2, CCPG1, CCR8, CCS, CCT7, CD164, CD177, CD2, CD2BP2, CD33, CD59, CD93, CDC14A, CDC42EP3, CDC6, CDH11, CDH23, CDHR5, CDK13, CDK16, CDK19, CDK5RAP3, CDO1, CDRT15L2, CEACAM3, CEACAM4, CELA3A, CELA3B, CELF1, CELF6, CELSR2, CELSR3, CENPN, CENPT, CEPT1, CERCAM, CERS3, CES1, CETP, CFAP74, CFHR3, CFL1, CFLAR, CFP, CHEK1, CHGB, CHI3L2, CHL1, CHPF2, CHRDL1, CHRM2, CHRNA4, CHRND, CHRNG, CHTOP, CIDEB, CIDEC, CISH, CLDN15, CLDN19, CLDN4, CLDN9, CLEC12A, CLEC2A, CLK3, CLMP, CLSPN, CLSTN3, CMC2, CMTM8, CMTR1, CNBP, CNIH4, CNOT11, CNP, CNR1, CNST, CNTN3, COA4, COA6, COL20A1, COL3A1, COL4A6, COL6A2, COL6A3, COL8A2, COMMD4, COMMD6, COPS4, COQ10A, COQ4, COQ8A, COQ8B, CORO7-PAM16, COX5B, CPA4, CPB2, CPN2, CPNE9, CPSF1, CPT1A, CPT1B, CPVL, CPZ, CRABP2, CRAT, CREB3L2, CREBL2, CRIPT, CRISP1, CRNKL1, CRNN, CRYZ, CSDE1, CSF2RB, CSNK1D, CSNK1E, CSNK2A1, CSPG5, CST8, CT45A6, CTCF, CTDSP2, CTHRC1, CTNNA1, CTNNBIP1, CTNND1, CTSB, CTSS, CTU1, CUL1, CUTA, CXADR, CYB5R1, CYB5R3, CYBA, CYFIP1, CYFIP2, CYP21A2, CYP2W1, CYP4F12, CYP7B1, DACT2, DALRD3, DAPK2, DAW1, DAZAP1, DAZAP2, DCAF6, DCT, DCTN1, DCTN3, DCX, DDAH2, DDB2, DDOST, DDX17, DDX60L, DEFB118, DEMA1, DENND2A, DENND4B, DERL1, DES, DESI2, DGAT1, DGKZ, DHRS1, DHRS12, DHRS7, DIAPH1, DIMT1, DIRAS1, DIS3L, DKK3, DKKL1, DLL3, DMKN, DMPK, DMTN, DNAH2, DNAI2, DNAI3, DNAJA1, DNAJB5, DNAJC13, DNAJC14, DNAJC4, DNHD1, DNM1L, DNTT, DOCK3, DOCK4, DOHH, DOK3, DOK7, DOLPP1, DOT1L, DPP6, DPY19L1, DPYSL3, DQX1, DRGX, DRP2, DSCAML1, DSE, DTNA, DUSP15, DUSP3, DUSP6, DVL2, DYNC2LI1, DYRK1A, E2F8, EBF1, EBF3, EBNA1BP2, ECSIT, ECT2L, EDA2R, EEF1AKMT3, EEF1D, EFCAB11, EFHB, EFHC1, EFL1, EFTUD2, EGR2, EHBP1L1, EIF3C, EIF3F, EIF3K, EIF3L, EIF4EBP2, EIF4ENIF1, EIF4G1, ELL2, ELMOD3, ELN, ELOF1, ELOVL7, EMC1, EMILIN2, ENDOG, ENOPH1, ENPP2, ENPP3, ENPP5, ENTPD6, ENTREP2, EOLA2, EPB41L2, EPB41L3, EPB42, EPHX1, EPN3, EPYC, ERAS, ERCC1, ERI1, ERMARD, ERMN, ERVK3-1, ESR2, ETFB, ETFBKMT, ETFRF1, ETNPPL, ETV2, ETV4, ETV7, EVI5L, EVX1, EXO5, EXOSC4, EXT2, EXTL2, F2RL1, F2RL3, FAHD2A, FAIM, FAM114A1, FAM131B, FAM13C, FAM3A, FAN1, FANCD2OS, FBLN7, FBN2, FBN3, FBXL15, FBXO2, FBXO39, FBXO5, FBXO7, FBXW7, FCGR1A, FCGR3A, FCHO1, FCN1, FCRL5, FCRLB, FEV, FEZF2, FFAR2, FGF17, FGF21, FGFBP3, FGFR1, FGFR4, FGFRL1, FIBCD1, FILIP1L, FIP1L1, FLII, FLNA, FLNC, FMO4, FN1, FNBP1L, FOLR1, FOXN3, FOXRED2, FRG2C, FRS2, FUS, FUT3, FUT6, FXYD2, FXYD3, FXYD5, FYTTD1, GAA, GAB2, GABARAP, GABRB2, GABRB3, GAL3ST1, GALNT1, GALNT13, GALNT6, GAPDH, GAREM1, GAREM2, GARIN5B, GAS2L1, GAS2L3, GAST, GATA2, GATA4, GBGT1, GCH1, GCKR, GDPD5, GFI1, GFM1, GFRA1, GGA3, GGT1, GGT7, GH2, GHR, GHRHR, GIGYF2, GJA10, GJC1, GLI1, GLIPR2, GLTPD2, GLUD1, GNA15, GNAI2, GNAL, GNAS, GNB3, GNG2, GNG4, GNG5, GNGT1, GNLY, GOLIM4, GOLPH3, GOT1, GPAT3, GPBAR1, GPER1, GPHRA, GPN1, GPNMB, GPR15LG, GPR160, GPR84, GRAMD2B, GRAP2, GRB10, GRHPR, GRIK5, GSDMA, GSDMD, GSG1, GSG1L2, GSS, GSTK1, GTF2IRD1, GUCA2A, GULP1, GYG2, H1-7, H2AC1, H4C3, H4C5, HAAO, HABP2, HBA2, HBS1L, HBZ, HCLS1, HCN2, HCRT, HCRTR1, HDAC6, HDGF, HDIP1, HEATR9, HELZ2, HEPACAM2, HES7, HEXA, HHIPL1, HIBCH, HIF3A, HIGD2A, HIPK4, HIRIP3, HIVEP3, HLTF, HM13, HMG20B, HMGA1, HMGB3, HMGCLL1, HMGCS1, HMGXB3, HNF1B, HNRNPA2B1, HNRNPC, HNRNPF, HNRNPUL1, HOMER3, HOPX, HOXB2, HOXB3, HOXB8, HOXC4, HOXC9, HPCAL4, HRH2, HSD17B1, HSD17B2, HSD3B7, HSPA12B, HSPBP1, HTR3B, HTR3E, HVCN1, HYAL1, HYAL2, HYI, ICAM2, ICAM3, IDH3B, IDNK, IDS, IDUA, IFI27, IFIT1, IFNGR2, IFNL3, IFRD2, IFT122, IFT38, IFT56, IGF1, IGF2BP2, IGFBP4, IGFL3, IGFL4, IGSF1, IGSF11, IGSF9, IKZF1, IL10RB, IL11, IL15RA, IL17RC, IL18, IL18BP, IL19, IL1R1, IL24, IL32, IL34, IL37, IL38, IL6, ILK, IMP3, IMP4, INAVA, INCA1, INHBE, INPP1, INPP5E, INPP5K, INSC, INTS3, INTS6, IP6K2, IPO13, IQCE, IQGAP3, IRAK1, IRF3, IRF7, ISG20, ISLR2, ISYNA1, ITGA10, ITGAD, ITGAV, ITGAX, ITPKC, ITPRID2, ITSN1, IZUMO4, JAKMIP2, JAM2, JAM3, JAML, JUP, KAT7, KAZN, KBTBD11, KBTBD4, KCNC3, KCNH2, KCNH3, KCNIP2, KCNJ10, KCNK7, KCNMA1, KCNN4, KCNQ5, KCNS1, KCTD1, KCTD12, KDELR1, KDM2B, KDM3A, KHDRBS1, KHK, KIAA0930, KIAA1191, KIAA1671, KIF3A, KIF9, KIR3DL2, KIRREL1, KIRREL2, KLC1, KLC4, KLF12, KLF14, KLHDC4, KLHL17, KLHL18, KLHL2, KLHL28, KLHL8, KLK11, KLK3, KLK8, KLRG1, KMT2E, KPNA2, KPNB1, KREMEN2, KRT16, KRT17, KRT31, KRT38, KRT6B, KRT75, KRT84, KRT85, KRTAP10-3, KRTAP10-9, KRTAP16-1, KRTAP4-12, KRTAP4-5, KRTAP4-6, KRTAP5-4, KRTAP5-9, KXD1, KY, KYNU, L3HYPDH, LAGE3, LAIR1, LALBA, LAMA4, LAMB4, LAMC2, LAMP2, LAMTOR4, LAMTOR5, LARGE2, LARP1, LARP1B, LARP7, LASP1, LAT2, LAYN, LCE6A, LCMT2, LDHB, LEF1, LENEP, LGALS14, LGALS7, LHX1, LHX5, LHX6, LIG1, LILRA2, LILRB1, LIMA1, LLPH, LMBR1, LMO4, LMOD3, LMX1B, LNP1, LNPEP, LOXL1, LPA, LPAR2, LPGAT1, LRIG3, LRRC14B, LRRC25, LRRC26, LRRFIP2, LRWD1, LSP1, LSR, LTB4R2, LTBP3, LTBR, LTF, LUC7L, LY6E, LY6G6D, LY9, LYPD6B, LYPLAL1, LYRM9, MAB21L1, MACF1, MAD2L1BP, MAD2L2, MADCAM1, MAFF, MAFG, MAGEA8, MAGI2, MAGIX, MAGT1, MAN2A2, MAP1A, MAP2, MAP2K3, MAP3K4, MAP3K7CL, MAP4K2, MAPK10, MAPK14, MAPK3, MAPK8IP3, MAPKAPK3, MAPT, MARCHF1, MARCHF5, MARCHF9, MARK2, MAST1, MAST4, MATR3, MAZ, MBD1, MBNL1, MCF2L, MCFD2, MCM6, MCTP1, MDM2, ME3, MED19, MED21, MED8, MEF2C, MEFV, MEGF8, MEIKIN, MEIOSIN, METRN, METTL21A, METTL27, MEX3B, MFSD11, MGAT5B, MGLL, MGME1, MGST1, MIA2, MIA3, MICAL3, MICALL2, MICOS10, MICU1, MIF4GD, MINDY1, MIS12, MKNK2, MLF2, MLLT10, MLXIPL, MMAB, MMP25, MND1, MOB3C, MOBP, MOCS1, MOG, MOK, MOV10, MOXD1, MPIG6B, MPST, MRAS, MRPL10, MRPL24, MRPL39, MRPL9, MRRF, MRTFA, MS4A4E, MSANTD1, MSH6, MSI2, MSL1, MSL3, MSLN, MSS51, MSX2, MT1G, MT1H, MT3, MTAP, MTARC1, MTFP1, MTFR1L, MTG1, MTHFD1L, MTHFSD, MTMR2, MTRF1L, MTSS2, MTUS1, MUC1, MUC13, MUC5AC, MUC8, MYBPC1, MYCBP2, MYD88, MYH11, MYH14, MYL1, MYL11, MYL3, MYL6, MYL7, MYO1F, MYPOP, NAA30, NACA, NAF1, NARF, NAT10, NAV1, NAXE, NBPF6, NBR1, NCAM1, NCAM2, NCBP2, NCCRP1, NCKAP5L, NCLN, NCOA2, NCOA7, NCR3, NDC1, NDFIP2, NDOR1, NDRG1, NDRG4, NDUFAF3, NDUFC2-KCTD14, NEDD1, NEDD4L, NEIL1, NELFA, NELL2, NEMP2, NETO1, NEURL2, NEUROD2, NEUROD4, NF2, NFATC4, NFE2, NFIA, NFIC, NFIX, NFKBIB, NFX1, NGDN, NGF, NHERF4, NHLH2, NIBAN3, NISCH, NKIRAS1, NKIRAS2, NKRF, NKX3-1, NLE1, NLGN4Y, NLRP1, NLRP6, NME1, NME2, NOL3, NOL4, NOL4L, NOS1, NOS3, NOVA1, NPAS2, NPAS3, NPBWR2, NPEPPS, NPFFR2, NPR3, NR1I2, NR1I3, NR3C1, NR3C2, NR4A2, NR5A1, NRCAM, NRG1, NRIP1, NRP1, NSD1, NSG1, NSMF, NSUN2, NSUN5, NSUN7, NUDT1, NUDT2, NUDT3, NUDT9, NUMBL, NUP107, NUP155, NUP35, NUP62, NUTM1, NXPE3, NXPH1, OAS2, OBI1, ODF2, OGDH, OGDHL, OGG1, OIT3, OLFM1, OLFML1, OLFML2B, OPRD1, OPRM1, OPTC, OR10D3, OR10G3, OR10H5, OR10J1, OR13G1, OR14A16, OR1A1, OR1I1, OR1K1, OR1L6, OR2AG2, OR2B11, OR2L2, OR2T10, OR2T33, OR3A2, OR51D1, OR52K1, OR52K2, OR5A2, OR5H1, OR6B1, OR6F1, OR7D4, OR7G1, OR8D4, OR8H1, OR9A4, OR9K2, ORC6, ORMDL3, OS9, OSBP2, OSBPL10, OSBPL3, OSGEPL1, OSGIN1, OSMR, OST4, OTOA, OTOF, OTUD6B, OXA1L, OXR1, OXT, P2RY13, P2RY4, P4HA1, PABIR2, PABPC4, PACSIN1, PACSIN2, PAF1, PAGE3, PAH, PAICS, PALLD, PALM, PAPLN, PARD3B, PARP16, PARP9, PASK, PATL2, PAX2, PAX3, PAX4, PAX5, PAX6, PBX1, PCARE, PCDH12, PCDH8, PCDHGC4, PCGF2, PCID2, PCSK1N, PCSK2, PCSK6, PCYOX1L, PCYT1A, PDCD1, PDCD6IP, PDE4C, PDE6H, PDE8B, PDP1, PDRG1, PDYN, PDZD11, PDZK1, PEAK1, PEAR1, PEG10, PELI3, PFKP, PFN2, PGAP2, PGAP4, PGAP6, PGBDF, PGC, PGLYRP2, PGLYRP4, PHACTR3, PHGR1, PHKG1, PHOSPHO1, PHOSPHO2, PHOX2A, PHRF1, PHTF1, PHYHD1, PHYHIP, PIANP, PIEZO2, PIGO, PIP4K2C, PIP4P1, PITRM1, PIWIL2, PLA2G2A, PLA2G2C, PLA2G2D, PLA2G2E, PLA2G4B, PLA2G4D, PLA2G5, PLAC9, PLAGL1, PLAT, PLCD1, PLCD4, PLCXD3, PLEKHA4, PLEKHG4, PLIN3, PLIN4, PLLP, PLP1, PLXNA4, PMEL, PMFBP1, PNLIPRP3, POC1A, POC1B, PODN, PODXL, POFUT1, POGLUT3, POGZ, POLL, POLR1B, POLR1D, POLR1H, PORCN, PPIE, PPIL2, PPM1A, PPP1R12B, PPP1R14A, PPP1R21, PPP1R3F, PPP1R7, PPP2R2B, PPP3CA, PPP4R2, PPT2, PRAC2, PRDM11, PRDM5, PRDM8, PRELID1, PRELID2, PRKAG3, PRKAR1B, PRKD2, PRKG1, PRMT5, PRNP, PRPF40A, PRR11, PRR16, PRR30, PRR36, PRR5, PRR5L, PRR9, PRRG1, PRRG3, PRSS22, PRSS36, PRSS37, PSAP, PSD, PSG3, PSG9, PSMA5, PSMC2, PSMC3, PSMC3IP, PSMD2, PSME3IP1, PSPH, PTAFR, PTBP1, PTBP3, PTGR2, PTK7, PTPRA, PTPRJ, PTPRS, PTTG1, PUF60, PVALB, PVR, PXK, RAB34, RAB3D, RAB44, RAB5B, RAB5C, RABAC1, RABGAP1L, RABGGTA, RAD1, RAD17, RAD54L, RAF1, RAI14, RALGAPA1, RALGAPA2, RALGPS1, RAMP1, RAPGEF2, RAPGEFL1, RARA, RASAL1, RASGEF1A, RASGEF1C, RASIP1, RAVER2, RBFOX3, RBM14-RBM4, RBM17, RBM19, RBM26, RBM28, RCAN3, RCN1, RCOR3, RCSD1, RDH12, RDM1, REC8, RECQL4, REEP1, REEP4, REG3A, REP15, RET, RFC5, RFPL2, RFX1, RFXANK, RGS19, RGS20, RGS22, RGS3, RGS6, RHCE, RHNO1, RHO, RHOB, RHOC, RHOD, RIC1, RIC3, RILP, RIMS2, RIN3, RINL, RIPK3, RIPOR2, RIPPLY1, RLN3, RMDN2, RNASE1, RNASET2, RNF11, RNF122, RNF126, RNF13, RNF14, RNF145, RNF166, RNF167, RNF181, RNF25, RNF38, RNF39, RNF41, RNF44, RNGTT, RNH1, ROBO2, ROBO4, ROS1, RPH3A, RPL10, RPL15, RPL17, RPL35, RPL36, RPL36A-HNRNPH2, RPL3L, RPL7A, RPL8, RPP21, RPS19, RPS26, RPS27A, RPS5, RPS6KA1, RPS6KA2, RPUSD4, RSPO4, RSU1, RTF2, RTN3, RTN4, RUFY2, RUNX1T1, S100A2, S100A8, S100B, S1PR5, SACK1A, SALL2, SALL3, SALL4, SAMD11, SAMD4A, SAMSN1, SAP30, SAT2, SATB1, SATB2, SAYSD1, SBK2, SCAF4, SCAMP5, SCARF1, SCML2, SCN5A, SCNM1, SCRT2, SDCBP, SDR39U1, SEC14L1, SEC31A, SEC61A2, SELENBP1, SELPLG, SEMA6C, SEPTIN1, SEPTIN3, SEPTIN4, SEPTIN9, SERBP1, SERINC2, SERPINA1, SERPINA6, SERPINA9, SERPINB10, SERPINB6, SERPINB7, SERPING1, SERPINH1, SESN3, SETD4, SFR1, SFTA2, SFXN5, SGCE, SGCZ, SGO1, SGSM1, SH2D1A, SH2D2A, SH2D4A, SH2D7, SHANK3, SHARPIN, SHBG, SHC1, SHD, SHE, SHFL, SHMT2, SHOC2, SHOX, SHOX2, SHROOM4, SHTN1, SIGIRR, SIGLEC10, SIK2, SIN3B, SIPA1, SIPA1L1, SIRAL1, SKIL, SLAMF8, SLC10A3, SLC12A6, SLC12A9, SLC13A1, SLC13A5, SLC14A2, SLC16A5, SLC18A1, SLC1A7, SLC22A13, SLC22A23, SLC23A1, SLC24A4, SLC25A14, SLC25A17, SLC25A18, SLC25A19, SLC25A25, SLC25A28, SLC25A36, SLC25A39, SLC25A40, SLC25A42, SLC25A45, SLC27A1, SLC27A3, SLC27A5, SLC28A1, SLC29A4, SLC2A11, SLC2A4RG, SLC2A5, SLC30A2, SLC30A3, SLC34A2, SLC35A2, SLC35A4, SLC35G2, SLC36A1, SLC38A10, SLC39A1, SLC3A2, SLC41A2, SLC41A3, SLC44A3, SLC46A3, SLC48A1, SLC4A11, SLC4A2, SLC4A4, SLC50A1, SLC6A1, SLC6A11, SLC6A13, SLC6A16, SLC6A20, SLC6A6, SLC6A9, SLC71A2, SLC7A2, SLC8A1, SLC9A3, SLC9A6, SLCO3A1, SLK, SMG1, SMIM26, SMIM5, SMIM7, SMOX, SMPDL3A, SMYD3, SNORC, SNTA1, SNU13, SNX10, SNX11, SNX7, SOCS5, SOD2, SOHLH1, SORBS2, SOX12, SOX9, SP4, SP7, SPACA6, SPAG6, SPAG7, SPATA13, SPATA31F3, SPATA4, SPATA6L, SPDL1, SPINK2, SPINK4, SPIRE1, SPMIP8, SPN, SPOCD1, SPOCK2, SPPL2B, SPRR2G, SPRY3, SPTBN4, SQLE, SREBF1, SRF, SRP72, SRP9, SRPK2, SRPRB, SRSF11, SRSF7, SSX2, ST3GAL3, ST3GAL5, ST3GAL6, ST7, STAB2, STAC3, STAMBP, STARD7, STAT5A, STAU2, STIL, STK24, STK35, STK38, STMN2, STRADA, STUB1, STX10, STXBP1, STXBP6, SUGP2, SULF1, SULT1A2, SUMF1, SUN1, SUPV3L1, SV2A, SVIL, SYBU, SYCP2L, SYK, SYN1, SYNPR, SYNRG, SYTL1, TAF1D, TAF6L, TAF7L, TALDO1, TARM1, TARS1, TAS1R3, TAS2R41, TBC1D14, TBC1D21, TBC1D30, TBC1D7, TBC1D8, TBC1D9, TBCC, TBL3, TBXAS1, TBXT, TCAIM, TCEAL4, TCEAL7, TCF4, TCF7, TCF7L2, TCN2, TEAD2, TEAD4, TEDDM1, TEKTL1, TEN1, TENM3, TEPSIN, TEX44, TFF3, TGDS, TGFBR3, TGIF1, THADA, THAP7, THBS4, THEMIS2, THNSL1, THNSL2, THOC7, THPO, TIE1, TIMCC, TIPARP, TKFC, TLCD4-RWDD3, TLE3, TLE4, TLK2, TLR2, TM4SF19, TM7SF2, TM9SF1, TMBIM6, TMEM106A, TMEM108, TMEM121B, TMEM131, TMEM140, TMEM147, TMEM150A, TMEM184A, TMEM201, TMEM210, TMEM215, TMEM230, TMEM231, TMEM234, TMEM235, TMEM25, TMEM45A, TMEM51, TMEM53, TMEM59, TMEM9, TMEM95, TMIGD2, TMPO, TMTC1, TNFAIP2, TNFRSF10C, TNFRSF11A, TNFRSF18, TNFSF14, TNFSF8, TNIP1, TNIP2, TNNT2, TNNT3, TNPO2, TNR, TNS2, TNS3, TOM1L1, TOM1L2, TOMM40, TOMM7, TOR2A, TP53, TP53I11, TP53I13, TP63, TPBGL, TPD52L1, TPH2, TPM2, TPM3, TPM4, TPP2, TPPP, TRA2B, TRABD, TRAF6, TRAPPC2B, TRAPPC3, TRERF1, TRIM15, TRIM22, TRIM37, TRIM41, TRIM47, TRIM5, TRIM54, TRIM58, TRIM69, TRIM73, TRIP6, TRIT1, TROAP, TRPM2, TRPM8, TRPT1, TRPV4, TSC2, TSC22D1, TSHR, TSNARE1, TSNAXIP1, TSPAN18, TSPAN7, TSPO, TSPYL4, TSSC4, TTC14, TTC27, TTC31, TTC6, TTLL10, TTLL2, TTN, TUBB4A, TUBGCP2, TUBGCP3, TULP3, TUT4, TXN2, TXNL4A, TYROBP, UBA3, UBA52, UBAP2L, UBD, UBE2A, UBE2D2, UBE2D3, UBE2E3, UBE2F, UBE2I, UBE3A, UBE4B, UBL7, UBP1, UBXN11, UCHL5, UCN3, UFD1, UGT1A9, ULBP3, ULK2, UPK3B, URM1, UROC1, USB1, USH2A, USP11, USP5, UTF1, VARS2, VAX2, VCAN, VDAC1, VEZF1, VKORC1, VMA12, VMP1, VOPP1, VPS26A, VPS28, VPS29, VPS51, VPS8, VRK2, VWA5A, VWA5B2, VWA7, VWCE, WDR17, WDR19, WDR24, WDR81, WDR87, WDR88, WFDC2, WNK1, WNK2, WNK3, WNT9B, WWC1, XKR3, XRRA1, YBEY, YBX1, YBX3, YIPF7, YJU2B, YME1L1, YWHAZ, YY1AP1, ZAP70, ZAR1, ZBED3, ZBP1, ZBTB49, ZBTB7B, ZC3H11A, ZC3H12A, ZC3H18, ZC3HC1, ZCCHC14, ZCCHC18, ZDHHC1, ZDHHC22, ZDHHC8, ZDHHC9, ZEB2, ZFAND6, ZFAT, ZFP42, ZFP69, ZFPL1, ZFX, ZKSCAN1, ZKSCAN3, ZMYM2, ZMYND11, ZMYND15, ZMYND8, ZNF124, ZNF135, ZNF140, ZNF160, ZNF165, ZNF174, ZNF185, ZNF205, ZNF211, ZNF23, ZNF232, ZNF233, ZNF251, ZNF277, ZNF280A, ZNF287, ZNF292, ZNF300, ZNF33B, ZNF343, ZNF415, ZNF439, ZNF467, ZNF484, ZNF488, ZNF528, ZNF534, ZNF569, ZNF579, ZNF592, ZNF595, ZNF608, ZNF623, ZNF627, ZNF669, ZNF672, ZNF678, ZNF691, ZNF706, ZNF710, ZNF761, ZNF804B, ZNF836, ZNF839, ZNF84, ZNHIT2, ZNRD2, ZNRF1, ZP3, ZRANB1, ZSCAN18, ZSCAN4, ZSWIM4, ZSWIM8, ZXDC

Column: Table_3.xlsx-Test_vs_Control_hyper-up-Methylation; Table_3.xlsx-Test_vs_Control_hyper-up-Expression
Caption: and that of 1890 hypomethylated mRNAs was downregulated ( Figures 2A, C, E ; **Table S3**)  Click here for additional data file
Genes (516): ABCB7, ABCC6, ABCG2, ACIN1, ACOT9, ACSL1, ACSL4, ACSL6, ACTG2, ADAM28, AGBL1, AHNAK, AK2, AK4, AKT1S1, AKT2, ALDH1A2, ALDH3A2, ALDH3B2, ALKBH7, AMT, ANKRD28, ANP32E, ANTKMT, AOC3, AP2A2, APC, APLP2, APOC1, APOL1, ARFIP2, ARHGAP4, ARHGEF2, ARID1A, ARMC10, ARMC8, ARMCX3, ARSA, ASAH1, ASB6, ATG12, ATP5PF, ATP6V0A1, ATP6V0E1, AURKAIP1, BACE1, BANF2, BANP, BAX, BBS1, BIRC5, BMF, BRAF, BUB3, C12orf43, C12orf57, C16orf95, C19orf67, C1orf35, C2orf68, C6orf52, CACNA1D, CACNG7, CALCOCO2, CALM2, CALML4, CANX, CASP1, CASP10, CASP8, CAST, CBR1, CBX7, CCDC107, CCDC180, CCDC184, CCDC82, CCND3, CCNL2, CCPG1, CD93, CDC42EP3, CDC6, CELF1, CEPT1, CHEK1, CHI3L2, CHL1, CLEC12A, CNBP, CNOT11, CNR1, CNTN3, COA6, COPS4, CPA4, CPT1A, CPVL, CPZ, CRAT, CREB3L2, CREBL2, CRIPT, CSF2RB, CSNK1D, CST8, CTCF, CTNND1, CTSS, CTU1, CYB5R3, CYFIP1, DACT2, DCAF6, DCTN1, DDB2, DDX17, DDX60L, DEFB118, DHRS7, DIAPH1, DNAH2, DNAJA1, DNAJC13, DNAJC14, DNHD1, DNM1L, DOCK4, DOHH, DOK3, DPYSL3, DSE, DUSP3, DVL2, DYRK1A, EFTUD2, EHBP1L1, EIF3C, EIF4EBP2, EIF4ENIF1, ELL2, ELN, ELOF1, EMC1, EMILIN2, ENDOG, ENTPD6, ENTREP2, EPB41L2, EPB41L3, EPHX1, ERCC1, ERMARD, EXOSC4, FBN2, FCGR1A, FCHO1, FCN1, FCRL5, FIBCD1, FNBP1L, FYTTD1, GABARAP, GALNT1, GALNT6, GAREM2, GAS2L1, GDPD5, GFI1, GGA3, GGT1, GIGYF2, GJC1, GLUD1, GNAL, GNAS, GNG2, GNG4, GOLIM4, GPAT3, H2AC1, H4C3, HBA2, HBS1L, HCLS1, HLTF, HM13, HNRNPA2B1, HNRNPC, HNRNPF, HNRNPUL1, HRH2, HVCN1, HYAL1, IDS, IFNGR2, IFT122, IL15RA, IL18BP, INTS3, ITGAD, JAM2, JAML, KBTBD11, KCNH3, KDM2B, KHK, KIAA1191, KIF3A, KIF9, KIRREL2, KLC1, KLHDC4, KLHL18, KPNB1, KREMEN2, KYNU, LAGE3, LAMB4, LAMTOR4, LARGE2, LARP7, LASP1, LCMT2, LIG1, LILRA2, LLPH, LOXL1, LRRC25, LRRFIP2, LRWD1, LSP1, LTBP3, LUC7L, LY9, MACF1, MAD2L1BP, MAFG, MAGT1, MAP2K3, MAPK14, MAPK8IP3, MARCHF1, MARCHF5, MARK2, MATR3, MCTP1, MDM2, MEF2C, MEFV, METTL21A, MGME1, MIA2, MICOS10, MICU1, MMP25, MOB3C, MOBP, MOG, MOK, MRAS, MRPL10, MRTFA, MSH6, MSS51, MTAP, MTARC1, MTFR1L, MTG1, MTUS1, MYCBP2, MYD88, MYL11, MYL3, NAA30, NCCRP1, NCOA7, NDUFC2-KCTD14, NFIX, NFKBIB, NGDN, NIBAN3, NLRP1, NOS1, NPEPPS, NR3C1, NR4A2, NRIP1, NSD1, NSMF, NUDT3, NUDT9, NUP155, NUP62, NXPE3, OBI1, ODF2, OGDH, OGG1, OLFM1, OR52K1, OR52K2, OR6B1, OS9, OTUD6B, P2RY13, P4HA1, PABIR2, PABPC4, PACSIN2, PAF1, PAPLN, PARP9, PASK, PAX3, PAX5, PCYT1A, PDRG1, PDYN, PEAK1, PFKP, PFN2, PGAP6, PHRF1, PIP4K2C, PLCXD3, POC1B, POGZ, PPIE, PPM1A, PPP3CA, PPP4R2, PPT2, PRELID1, PRKAR1B, PRMT5, PSAP, PSMC2, PSMC3IP, PSMD2, PTGR2, PTK7, PTPRS, RAB3D, RAB44, RAB5B, RABGAP1L, RAI14, RALGAPA2, RALGPS1, RASIP1, RBM14-RBM4, RBM17, RBM28, RCN1, RCOR3, RCSD1, RDM1, REEP4, RFPL2, RGS3, RHNO1, RHOB, RHOC, RIC1, RIN3, RNASET2, RNF122, RNF13, RNF14, RNF145, RNF166, ROBO2, RPL36A-HNRNPH2, RPS5, RPS6KA2, RSU1, RTF2, RTN3, S100A8, SALL2, SALL4, SAMSN1, SAT2, SCAF4, SCARF1, SCNM1, SDCBP, SERBP1, SERPINA1, SERPINB6, SERPINB7, SHOC2, SHOX2, SHTN1, SIN3B, SIPA1, SIRAL1, SLC18A1, SLC23A1, SLC24A4, SLC25A36, SLC25A42, SLC27A1, SLC30A3, SLC36A1, SLC44A3, SLC4A2, SLC4A4, SLC6A11, SLC8A1, SLCO3A1, SLK, SMG1, SMIM7, SMYD3, SOD2, SPATA13, SPATA6L, SPPL2B, SRF, SRP72, SRPRB, SRSF11, STARD7, STAT5A, STK24, STK35, STK38, STRADA, STUB1, STXBP6, SVIL, SYCP2L, SYK, TALDO1, TBC1D9, TBCC, TCAIM, TCEAL4, TCEAL7, TCF7L2, TGFBR3, THADA, THEMIS2, THOC7, TIPARP, TLK2, TLR2, TMEM45A, TMEM53, TMIGD2, TNFAIP2, TNFRSF10C, TNFRSF11A, TNIP1, TNIP2, TPD52L1, TPM3, TPM4, TPPP, TRA2B, TRIM15, TRIM22, TRIM58, TRIM73, TRIT1, TSSC4, TTC27, TUBB4A, TUBGCP2, TUT4, TXN2, TXNL4A, UBA3, UBAP2L, UBE2D2, UBE2D3, UBE3A, UBP1, UBXN11, ULK2, USP11, USP5, VCAN, VKORC1, VMA12, VMP1, VOPP1, VWA5A, WDR19, WDR88, YBX1, YBX3, YWHAZ, ZBED3, ZBTB7B, ZC3H18, ZDHHC9, ZEB2, ZMYM2, ZNF124, ZNF135, ZNF160, ZNF232, ZNF292, ZNF33B, ZNF467, ZNF528, ZNF579, ZNF627, ZNF672, ZNF706, ZNRF1, ZRANB1, ZXDC
